Paper: PMC8253582
Gene lists read by software from the paper's tables and supplementary files (Rummagene). Names were converted to human gene symbols, whatever the organism studied; row order is not kept.

Column: painreports-6-e943.nxml--Cytokine; painreports-6-e943.nxml--Cytokine_pg_mL
Caption: As shown in Table **3**  Effect of aspirin and eicosapentaenoic acid on inflammatory markers after laparotomyLaparotomy (n = 6)IL-1αIL-1βIL-2IL-4IL-5IL-6IL-7IL-10IL-12p70IL-13IL-17AIL-18TNFαG-CSFGM-CSFIFNγMCP1M-CSFMIP-1aMIP-3aRANTESGRO-KCVEGF
Genes (13): CCL2 CCL20 CCL5 IL10 IL13 IL17A IL18 IL2 IL4 IL5 IL6 IL7 VEGFA
